Source: Rummagene, which extracts columns of genes from supplementary tables. Genes are given as human symbols even where the study used another organism, and not in the table's order.

Genes (15): PTTG1IP, JAM2, COL6A1, DYRK1A, OLIG1, ETS2, ADAMTS1, OLIG2, DSCAM, APP, SYNJ1, ITSN1, SIM2, ERG, SLC19A1
Column: ijmcm-5-125.nxml--Unnamed_0
Caption: is 5–15 Mb. More than 400 genes are estimated to be on chromosome 21 (**Table 1**)  Candidate dosage sensitive genes on chromosome 21causing DS phenotype (11, 23, 24)APPOLIG1OLIG2DYRK1ADSCAMSYNJ1JAM2SIM2ERGPTTG1IPADAMTS1ITSN1SYNJ11ETS2SLC19A1COL6A1

Paper: PMC5125364
